Paper: PMC7906426
Source: Rummagene, which extracts columns of genes from supplementary tables. Genes are given as human symbols even where the study used another organism, and not in the table's order.

Column: v1.xml-Table_2-Unnamed_0
Genes (6): CD4, CD44, CD8A, CSF1R, KLRG1, SELL
